Paper: PMC12512460
Gene lists read by software from the paper's tables and supplementary files (Rummagene). Names were converted to human gene symbols, whatever the organism studied; row order is not kept.

Column: 12884_2025_8037_MOESM1_ESM.xlsx-SupplementaryTable_5-Unnamed_8
Genes (8): AMOTL1 ATF6 DNER LDHA RNF19A SLC35B4 TXNRD1 TYK2

Column: 12884_2025_8037_MOESM1_ESM.xlsx-SupplementaryTable_7-Unnamed_7
Genes (26): ADCY3 BOK BSDC1 C14orf119 CHLSN DAB1 EPHA4 FDXR IGSF21 LEKR1 NUDC ODF2L PDE11A PPIF RBFOX1 RTBDN SERPINB6 SLC12A5 SLC37A1 SLC52A3 SNCA SPIRE1 STAR TENM4 TMPRSS2 USP25
